Paper: PMC11729333
Source: Rummagene, which extracts columns of genes from supplementary tables. Genes are given as human symbols even where the study used another organism, and not in the table's order.

Column: jmb-34-12-2648-supple.pdf-3-MMP9
Genes (5): IL10 IL6 ROS1 SOD1 SOD2
